Paper: PMC6775697
Gene lists read by software from the paper's tables and supplementary files (Rummagene). Names were converted to human gene symbols, whatever the organism studied; row order is not kept.

Column: jcav10p5585s2.xlsx-Supplementary_Table_4-Type
Caption: Supplementary tables  Click here for additional data file
Genes (67): AKT1, ALDH2, ATXN2, BRD9, CALCOCO2, CAMK2G, CARD19, CCL14, CCT3, CD81, CIRBP, CLEC3B, CMC4, CMTM3, COASY, COMMD4, CORO1B, CSGALNACT1, CTTN, DCAKD, DNM1, DPP9, DTX3, DUT, FICD, GGA1, HM13, HMBS, KLK3, LAMTOR1, LAMTOR4, LGMN, MAPK11, MMP23B, MTFR1L, NIPA1, NT5C, PAQR3, PDLIM7, PEX16, PGAP2, PIAS3, RAD52, RBMX, RHOC, RNF123, RNH1, RPS9, SCRN2, SH3BGR, SNED1, SSBP1, ST3GAL4, SYNE4, TGOLN2, TMEM126B, TMEM205, TNC, TNFRSF14, TRPT1, TYK2, UNKL, VAMP2, VPS28, WFDC2, ZFYVE21, ZSWIM7

Column: jcav10p5585s2.xlsx-Supplementary_Table_4-Unnamed_8
Caption: Supplementary tables  Click here for additional data file
Genes (68): ABHD18, ACCS, AKAP17A, ANKRD10, ANXA2, ANXA4, ARHGEF39, C1QTNF7, CALCOCO2, CCNL2, CCT3, CENPM, CLN3, CSAD, DGUOK, DUT, ECHDC2, ERP29, FAM149A, FAM3B, FKBP2, FOS, FXYD3, GATD1, HP1BP3, HRAS, ITGB1, KLK11, MAPK8, MDK, MRPL48, MRPS12, NCBP2, NDUFB9, NVL, PABPC1, PCBP4, PCGF3, PEX11A, PFDN5, PPP6R2, PRUNE2, PTPA, RDM1, RPL15, RPL35A, RPS14, SKIC8, SLC13A3, SLC2A11, SMAD4, SMIM22, SMTN, SORBS2, SPEG, STRADA, TARDBP, TGOLN2, TIMM10B, TM2D3, TMEM161B, TMEM230, TTC39C, UQCRB, ZNF655, ZNF691, ZNF789, ZSWIM7

Column: jcav10p5585s2.xlsx-Supplementary_Table_5-symbol; jcav10p5585s2.xlsx-Supplementary_Table_7-gene_symbol
Caption: Supplementary tables  Click here for additional data file
Genes (386): AARSD1, ABCA2, ABCB9, ABCC5, ABCD4, ABCF2, ACAD9, ACAT1, ACOT7, ACP2, ADAM15, ADCY4, ADSL, AFDN, AFG2B, AHRR, AMPD2, ANK3, ANKRD46, ANKRD6, AP1S1, APEX1, ARFGEF1, ARHGAP8, ARHGEF39, ARMC10, ASAP2, ASRGL1, ASXL1, ATP6V0E2, ATXN2L, BANF1, BCS1L, BMS1, BNIP3, BOP1, BRD1, BRD4, BRD9, BRWD1, BSDC1, C12orf76, C21orf58, CALCOCO1, CALCOCO2, CAPN10, CARD14, CARM1, CBX1, CCDC14, CCDC154, CCDC28B, CCDC74A, CCT2, CCT3, CD276, CDK5RAP2, CDKL3, CEBPG, CHTOP, CLK2, CLNS1A, COA1, COA3, COL1A1, COL3A1, COMMD5, COPS5, CPSF4, CPSF6, CPZ, CRYZL1, CSNK2A1, CST3, CTNNA1, CTPS2, CTTN, DBNL, DCAF4, DCAF8, DHX30, DIS3L2, DNM1, DNMT1, DPH2, DPP9, DRAP1, DYNLL1, EEF1D, EHMT1, EIF2B1, ELMOD3, EMSY, ENAH, ENG, EPHX2, ERP29, ETFA, EXOC7, EXOSC10, EZH2, FAM110B, FAM156A, FAM193B, FAM216A, FAM219B, FIBP, FLAD1, FMR1, FRMD8, FXYD3, GABARAP, GABPB2, GAPVD1, GDI1, GGA3, GIT2, GLS, GNPTG, GOLGA2, GPATCH4, GPR137, GRPEL2, GTF2IRD1, GTF3C5, HARS2, HDAC6, HECTD3, HHAT, HNRNPH1, HOOK2, HP1BP3, IFI27, IFT54, IFTAP, IKBKB, INPP5A, IP6K2, ISCA1, ITGB1BP1, ITM2C, KANSL3, KDM3A, KMT2E, LARGE2, LDLRAD4, LGALS8, LIG3, LSM14B, LTA4H, LTAP1, LTBP1, LTBP3, LTO1, LUC7L3, MAP2K7, MAP4K4, MAPK12, MAPK8IP2, MARK2, MATR3, MAZ, MEN1, METTL17, METTL2B, MFGE8, MFN1, MIF4GD, MKNK1, MPHOSPH10, MROH1, MRPL21, MRPS25, MSL1, MSL3, MTA1, NAA20, NADK, NBPF10, NBPF11, NCBP2, NCKIPSD, NDUFAF5, NDUFS2, NEK4, NFX1, NIPA1, NOD1, NOMO2, NOP58, NPLOC4, NRDC, NREP, NSD2, NSFL1C, NSMCE4A, NSMF, NSUN2, NSUN5, NUDT16L1, NUDT22, NUDT6, NUP85, OCLN, OFD1, OSGIN2, OXNAD1, P4HTM, PAK6, PAM16, PANK4, PCBP2, PCYT1A, PDCD5, PDCD6, PDHA1, PDK1, PFKM, PGAP2, PGS1, PHF20L1, PHLDB1, PHTF1, PIAS3, PIR, PLEC, PLEKHA5, PMPCA, PODXL, POLA2, POMGNT1, POMT1, PORCN, PPFIA1, PPIE, PPOX, PPP1R26, PPP3CA, PQBP1, PRAF2, PREX1, PRICKLE3, PRRT3, PSMA6, PSMC3IP, PSMD6, PSMD8, PTGDS, PTGES3, PTK2, PTK7, QKI, RAB11FIP3, RAB24, RAB28, RAE1, RANBP1, RBIS, RBM3, RBM5, RBMX, RCC1L, REPIN1, RGS11, RHEB, RHOC, RHOT1, RIPK2, RMDN1, RNASEH2C, RNF216, RPAIN, RPL27, RPL37A, RPS7, RSAD1, RSBN1L, RUBCN, SAFB2, SART1, SART3, SEC61A2, SF1, SF3B1, SFSWAP, SFXN1, SH2B1, SH3GLB2, SIN3B, SLC12A9, SLC25A14, SLC25A39, SLC29A1, SLC2A11, SLC39A13, SLC6A6, SMARCA4, SMG1, SNRNP200, SNRPB, SNRPC, SNRPD3, SNX21, SPEF2, SPTAN1, SPTBN2, SRI, SRSF9, SS18L1, SSBP1, SSBP4, STRN4, STX16, STX3, SUGP2, SUMF2, SUPT7L, SZT2, TAF1D, TAMM41, TDP1, TECR, TEFM, TFCP2, THAP6, TIAL1, TMC6, TMCO6, TMEM132A, TMEM138, TMEM150A, TMEM250, TOP3B, TOP6BL, TREX1, TRIM65, TRMT13, TRMT2B, TRPM8, TRRAP, TSEN2, TSNARE1, TSPAN14, TSPAN17, TTC14, TTLL12, TXNRD1, U2AF1, UBAP2, UBE2G2, UBE2I, UBE2J2, UCHL5, ULK3, UNC119, UNG, UNKL, UQCC1, URI1, USP39, UTP23, UVRAG, VEZT, WDR11, WDR35, WHRN, YY1AP1, ZBTB35, ZCCHC7, ZFTRAF1, ZNF135, ZNF142, ZNF160, ZNF207, ZNF250, ZNF263, ZNF419, ZNF664, ZNF706, ZNF76, ZNF814, ZNF841, ZNF93, ZNHIT3, ZNRD2, ZSCAN25

Column: jcav10p5585s2.xlsx-Supplementary_Table_6-symbol; jcav10p5585s2.xlsx-Supplementary_Table_8-gene_symbol
Caption: Supplementary tables  Click here for additional data file
Genes (475): AAMP, ABCC5, ACP1, ACP2, ADAM15, ADAMTS2, ADSL, AFF1, AGAP3, AGAP5, AHCYL2, AKAP8L, AKIP1, AKR1C1, ALG13, ANKRD46, ANKRD6, ANKZF1, AP1S2, AP3M2, APBB3, ARAP3, ARHGAP8, ARHGEF3, ARHGEF39, ARL8B, ASRGL1, ATAD2, ATPAF1, ATRN, AUTS2, B2M, BBS1, BBS9, BCAM, BCLAF3, BCORL1, BCS1L, BLZF1, BNIP3, BOD1, BORCS8-MEF2B, BSDC1, C12orf76, CACNB3, CALCOCO1, CALCOCO2, CAMLG, CARM1, CASZ1, CBX3, CCAR1, CCDC120, CCDC122, CCDC66, CCDC74A, CCNL2, CCT2, CCT3, CDK5RAP1, CEBPG, CFL1, CHTOP, CLNS1A, CLSPN, CNIH4, CNNM2, CNOT10, CNOT2, COA1, COL1A1, COL3A1, COPS5, COX15, COX19, COX6C, CPNE1, CPSF4, CPSF7, CRAT, CRYZL1, CST3, CTBP2, CTBS, CYFIP2, DALRD3, DBN1, DCAF13, DCAF8, DDX17, DDX54, DECR1, DHX30, DIDO1, DIS3L2, DLST, DMTN, DNAAF10, DNAJB6, DNASE1, DNMT3A, DPH2, EEF1D, EFR3B, EIF2A, EIF2AK1, EIF2B1, EIF3E, EIF4A2, ELMOD3, ELN, ELOC, EML3, ENGASE, ENTREP3, EOLA1, EPHX2, EPS15L1, ERP29, ERVW-1, ETFA, EXOC7, FAM107A, FAM149A, FAM156A, FAM216A, FAM219A, FAM219B, FAM241B, FAM3D, FAM50B, FANCI, FBRS, FHIP1B, FLAD1, FLNB, FUBP1, FUBP3, FUT8, FXYD3, GABARAP, GDI1, GIT2, GNPTG, GOLGA2, GOLIM4, GON4L, GPHN, GRB10, GRIPAP1, GTF2IRD1, GTF3C5, GTPBP10, HADHA, HAGHL, HAUS6, HDGF, HEMK2, HNRNPK, HNRNPR, HOPX, HP1BP3, HSPD1, IFT172, IGFBP7, IGSF3, IGSF9B, IKBKB, IMMP2L, INTS4, IP6K2, ITGB1BP1, KHDC4, KIF4A, KLHDC10, KLHL12, KMT2C, KMT2E, KXD1, L3MBTL2, LARGE2, LDAF1, LDLRAD4, LIG3, LMBR1L, LSM14B, LTA4H, LTAP1, LTBP3, LTO1, LUC7L3, MAD2L2, MAEA, MAP4K4, MAPK8IP2, MATR3, MCCC1, MDH2, MDM4, MED22, METTL17, METTL6, MKNK1, MKRN1, MLLT10, MPDU1, MRNIP, MROH1, MRPL21, MRPS16, MRPS21, MRPS33, MRTFA, MS4A7, MSL1, MSL3, MT1E, MT1H, MT2A, MTMR14, MYEF2, MYH10, NAP1L1, NAT9, NBPF10, NBPF11, NCBP2, NDUFAF6, NDUFB5, NDUFB9, NEIL3, NEK2, NEK4, NFS1, NFX1, NGLY1, NLK, NPLOC4, NSFL1C, NSMCE4A, NSMF, NT5C3A, NUDT16, NUMA1, NUP93, NVL, OBSL1, OFD1, OGA, OGG1, OSBP2, OVOL1, PABPC1, PABPC4, PAK4, PARPBP, PCBP2, PCNX2, PDCD6, PDE4D, PDE7A, PDHA1, PDLIM4, PER3, PEX1, PEX2, PGAP2, PGS1, PHC1, PHF6, PHYHD1, PILRB, PKMYT1, PLAAT3, PLEC, PLEKHA5, PMPCA, PNISR, POC1B, POLA2, POLR3H, PPIE, PPOX, PRICKLE3, PRKAG2, PRPF38B, PRPF4, PRSS27, PSMC1, PTGDS, PTGES3, PTK2, PTK7, PTTG1, PUS1, RAB23, RAB24, RAB28, RAB30, RAE1, RALGDS, RB1CC1, RBBP6, RBIS, RBM14-RBM4, RBM19, RBM4, RBM5, RBM6, RBMX2, RCE1, RDM1, RGS11, RHOC, RMDN1, RNF135, RNF214, RNF216, RPAIN, RPL15, RPL30, RPL31, RPL35A, RPL37A, RPL38, RPRD2, RPS15A, RPS17, RPS3, RPS7, RTKN, RUMY1, RUSC1, RWDD3, SAFB2, SART3, SCARB1, SDAD1, SDC1, SEC61A2, SEMA4D, SENP1, SETD5, SF3B1, SFXN1, SHC4, SKP1, SLC12A9, SLC1A5, SLC25A22, SLC25A3, SLC25A36, SLC26A1, SLC29A1, SLC29A2, SLC2A11, SLC35E2B, SLC4A2, SLC4A8, SLC6A9, SMARCA4, SMARCC2, SMG5, SNAPC2, SNRPC, SPCS1, SPEF2, SRI, SRPK2, SSBP1, SSR4, STARD3NL, STIP1, STK25, STRADA, SUGP2, SUMF2, SYTL2, TACR2, TAF2, TAOK2, TBC1D20, TBCE, TCHP, TEFM, THADA, THAP6, THAP9, TIAL1, TIMMDC1, TK1, TMEM106C, TMEM130, TMEM132A, TMEM151B, TMEM208, TMEM218, TMEM68, TMPO, TNK2, TNPO3, TOP2B, TOP6BL, TPT1, TRAPPC9, TRIM46, TRMT13, TRMU, TROAP, TRPM8, TSC1, TSEN2, TSPAN14, TTC14, TTC31, TUBA1B, TUBB3, TUBGCP2, TUFT1, UBAP2, UBE2A, UBE2D2, UBE2G2, UBE2I, UBE2W, UCHL5, UCK1, UGT1A1, UIMC1, UNK, UNKL, UQCRB, USP4, UVRAG, VEGFA, VGLL4, VPS13A, VWA5B1, WDR11, WDR26, WDR27, WDR35, WSB1, YEATS4, YY1AP1, ZDHHC3, ZFC3H1, ZNF135, ZNF174, ZNF207, ZNF211, ZNF250, ZNF302, ZNF382, ZNF419, ZNF528, ZNF544, ZNF587B, ZNF605, ZNF677, ZNF682, ZNF7, ZNF726, ZNF738, ZNF74, ZNF76, ZNF782, ZNF814, ZNF83, ZNG1E, ZNRD2, ZSCAN2, ZSCAN21, ZSCAN32, ZSCAN9

Column: jcav10p5585s2.xlsx-Supplementary_Table_9-gene_symbol_RFS; jcav10p5585s2.xlsx-Supplementary_Table_10-symbol; jcav10p5585s2.xlsx-Supplementary_Table_13-symbol
Caption: Supplementary tables  Click here for additional data file
Genes (46): ADAMTS2, AFF1, APBB3, ARHGEF39, ATRN, CASZ1, CLSPN, COX15, CST3, CYFIP2, DNAJB6, EFR3B, ELN, FUT8, GIT2, GPHN, GTF2IRD1, KIF4A, LUC7L3, MAD2L2, MLLT10, MPDU1, MYEF2, NEIL3, NUMA1, PNISR, PRSS27, RBM14-RBM4, RBM4, RDM1, RNF216, SF3B1, SHC4, SLC26A1, SLC35E2B, SLC4A8, SUGP2, TCHP, THAP9, TMEM130, TRIM46, TUBB3, UBAP2, VPS13A, WSB1, ZNF250

Column: jcav10p5585s2.xlsx-Supplementary_Table_11-gene_symbol_OS; jcav10p5585s2.xlsx-Supplementary_Table_12-symbol; jcav10p5585s2.xlsx-Supplementary_Table_14-symbol
Caption: Supplementary tables  Click here for additional data file
Genes (7): ARHGEF39, CST3, LUC7L3, SF3B1, SMG1, SUGP2, UBAP2
